Paper: PMC4773514
Gene lists read by software from the paper's tables and supplementary files (Rummagene). Names were converted to human gene symbols, whatever the organism studied; row order is not kept.

Column: ncomms10815.nxml--Closest_gene
Caption: values<5 × 10−8 with SNPs in at least one genomic region (Fig. 1 and **Table 1**)  Features of index SNPs showing strongest genome-wide significant association (P value <5 × 10−8) to the scalp and facial hair features examined in the CANDELA sampleTCHHEDARGATA3PRSS53LNX1PREPFOXP2FOXL2PAX3IRF4SLC45A2TYRHERC2/OCA2SLC24A5GRID1AR/EDA2R
Genes (14): PRSS53, FOXL2, IRF4, SLC24A5, GATA3, PAX3, LNX1, GRID1, SLC45A2, EDAR, TYR, TCHH, PREP, FOXP2
